Paper: PMC4416191 (part 2 of 15)
Gene lists read by software from the paper's tables and supplementary files (Rummagene). Names were converted to human gene symbols, whatever the organism studied; row order is not kept.

Column: 1471-2164-16-S4-S1-S4.xlsx-optimal_ceRNA_pairs-ceRNA2
Caption: that regulation strength is intensified in ceRNA pairs with a large size of miRP (Q**4**)  Additional file 4Table S1. List of optimal ceRNA pairs and summary of optimal ceRNAs  Click here for file
Genes (2324): ABCA1, ABCA3, ABCA8, ABCD3, ABCE1, ABCF1, ABHD11, ABHD4, ABI1, ABITRAM, ABL1, ABLIM1, ACACA, ACAD8, ACADM, ACAT1, ACBD3, ACKR3, ACLY, ACO1, ACP1, ACP2, ACSL1, ACSL3, ACTMAP, ACTN1, ACTR1A, ACTR2, ACVR1, ADA2, ADAM9, ADD1, ADD3, ADGRA3, ADGRB3, ADGRG1, ADGRL3, ADGRL4, ADH5, ADIPOR2, ADNP, ADNP2, ADPGK, ADSS2, AFTPH, AGK, AGL, AGO1, AGPAT1, AGPAT5, AHCYL1, AHR, AK1, AK2, AKAP11, AKAP12, AKTIP, ALCAM, ALDH3A2, ALDH7A1, ALG6, ALG9, ALKBH1, AMD1, AMFR, AMOTL2, AMPD2, ANK2, ANKMY2, ANKRA2, ANKRD10, ANKRD11, ANKRD17, ANKRD27, ANKRD46, ANKRD49, ANKRD6, ANOS1, ANP32E, ANXA4, ANXA6, ANXA7, AOPEP, AP1G1, AP1S2, AP2A2, AP2B1, AP2M1, AP3D1, AP3M2, AP3S2, APBA2, APH1A, APLP2, APMAP, APOLD1, APP, APPBP2, APPL1, APPL2, AQP1, AQP4, ARCN1, AREL1, ARF1, ARF3, ARF6, ARFGAP3, ARFIP2, ARHGAP12, ARHGAP17, ARHGAP29, ARHGAP5, ARHGEF18, ARHGEF2, ARHGEF3, ARHGEF6, ARHGEF7, ARID1A, ARID5B, ARL1, ARL4A, ARL4C, ARL5A, ARMC1, ARMCX3, ARNT2, ARPC1A, ASAH1, ASCC3, ASH2L, ASRGL1, ASTN1, ASXL2, ATF1, ATF3, ATG12, ATG5, ATP10D, ATP1A2, ATP1B2, ATP2A2, ATP2B1, ATP2B4, ATP2C1, ATP6V0E1, ATP6V0E2, ATP6V1A, ATP6V1B2, ATP6V1D, ATP6V1E1, ATP6V1G2, ATP9A, ATRX, ATXN1, ATXN10, ATXN2, AUTS2, AZIN1, B3GAT1, B4GALT5, BABAM2, BACE1, BAG1, BAG5, BAMBI, BAZ1B, BAZ2B, BBS1, BBS10, BBS4, BCAS2, BCHE, BCL10, BCL2L13, BCL6, BCL7B, BCLAF1, BDH2, BECN1, BET1, BEX4, BFAR, BID, BIN1, BLCAP, BLMH, BMAL1, BMERB1, BMI1, BMPR1A, BNIP3, BPGM, BPTF, BRD2, BRD3, BRD4, BSCL2, BSDC1, BTAF1, BTBD1, BTBD3, BTG3, BUB3, BUD23, BZW1, C11orf58, C11orf68, C1D, C1S, C1orf174, C1orf216, C2CD5, C2orf42, C3AR1, C5orf15, C5orf22, C6orf120, C6orf62, C8orf33, C9orf78, CA12, CA2, CAAP1, CAB39, CACYBP, CADM1, CALCOCO2, CALD1, CALM1, CALM3, CALR, CALU, CAMLG, CAMSAP2, CAND1, CANT1, CANX, CAP2, CAPRIN1, CAPRIN2, CAPZA1, CAPZA2, CAPZB, CARHSP1, CASC3, CASD1, CASK, CASP3, CAST, CAT, CAV1, CAVIN1, CBFB, CBR4, CBX1, CBX3, CBX5, CBX6, CBY1, CCDC28A, CCDC47, CCDC59, CCDC86, CCDC92, CCN1, CCN2, CCNB1, CCNC, CCND2, CCND3, CCNG1, CCNL1, CCT6A, CD151, CD163, CD164, CD2BP2, CD302, CD44, CD46, CD47, CD53, CD59, CD83, CD93, CDC23, CDC25B, CDC42, CDC42BPA, CDC50A, CDH10, CDH11, CDH2, CDIPT, CDK2AP2, CDKN1A, CDKN1B, CDKN2AIP, CDS2, CDV3, CDYL, CEBPG, CELSR2, CENPF, CENPU, CEP170, CEP350, CEP57, CEP68, CEPT1, CERK, CERT1, CES2, CHCHD3, CHCHD7, CHD1, CHD9, CHFR, CHL1, CHMP1B, CHMP2B, CHMP5, CHMP7, CHN1, CHORDC1, CHST10, CHST12, CHST2, CHSY1, CIAO1, CIAPIN1, CIRBP, CISD1, CKAP2, CKAP4, CKLF, CKS1B, CLASP1, CLASP2, CLCN3, CLDND1, CLEC2B, CLIC4, CLINT1, CLIP2, CLIP3, CLK4, CLN5, CLSTN1, CMTM6, CNDP2, CNIH1, CNOT2, CNOT7, CNOT8, CNP, CNTNAP1, COASY, COBL, COG2, COG5, COIL, COL1A2, COL3A1, COL4A1, COL4A2, COL4A5, COL5A2, COL6A3, COLEC12, COLGALT2, COMMD10, COMMD3, COMMD8, COMMD9, COMT, COPA, COPS2, COPS4, COPS6, COPS7A, COPS8, COPZ1, COQ10B, COQ9, CORO1C, CORO2B, COTL1, COX11, COX7A2L, CP, CPD, CPNE1, CPNE3, CPSF4, CPSF6, CRBN, CREB3L2, CREBL2, CREG1, CRIM1, CRK, CRLF3, CRMP1, CRNKL1, CROT, CRTC3, CRY1, CRYZ, CRYZL1, CS, CSDE1, CSE1L, CSF1R, CSK, CSNK1A1, CSNK1D, CSNK1E, CSNK1G2, CSNK2A1, CSNK2A2, CSRP1, CSTF3, CTBP2, CTCF, CTDSP1, CTDSP2, CTNNA1, CTNNA2, CTNNBIP1, CTNND1, CTNND2, CTR9, CTSA, CTSK, CTSO, CTSS, CUL1, CUL2, CUL3, CUL4A, CUL5, CX3CR1, CXADR, CXCL10, CXCL14, CXCR4, CYB5B, CYB5R1, CYB5R4, CYBC1, CYBRD1, CYFIP2, CYP51A1, CYREN, CYRIB, DAAM1, DAAM2, DAB2, DAG1, DAP, DAP3, DARS1, DAZAP1, DAZAP2, DBF4, DBN1, DBNDD2, DCK, DCLK1, DCN, DCP1A, DCP2, DCPH1, DCTD, DCTN4, DCTN6, DCUN1D1, DDB1, DDHD2, DDIT4, DDOST, DDX17, DDX18, DDX19A, DDX21, DDX23, DDX3X, DDX42, DDX46, DDX47, DEGS1, DEK, DELE1, DENND2B, DENND4B, DENR, DEPP1, DERA, DERL1, DERL2, DEXI, DFFA, DHCR24, DHFR, DHRS3, DHX15, DHX40, DIMT1, DKC1, DKK3, DLAT, DLD, DLG5, DLST, DMTF1, DMXL1, DMXL2, DNAAF5, DNAJA2, DNAJA3, DNAJB1, DNAJB14, DNAJB6, DNAJB9, DNAJC15, DNM1L, DNPEP, DOCK4, DOK5, DPF2, DPM2, DPP3, DPP6, DPP8, DPY19L1, DPY19L4, DPYD, DPYSL3, DR1, DSE, DTNA, DTX4, DUSP1, DUSP14, DUSP22, DUSP6, DUT, DVL3, DYNC1LI1, DYNLT3, E2F3, E2F6, EBAG9, ECHDC1, ECHDC2, ECM2, EDNRB, EEIG1, EFCAB14, EFEMP1, EFHC1, EFHD1, EFHD2, EFNA1, EFNB2, EFS, EGFR, EGR1, EHBP1, EHD4, EI24, EID1, EIF1AX, EIF2AK1, EIF2AK3, EIF2S1, EIF2S2, EIF3A, EIF3B, EIF3J, EIF4B, EIF4E, EIF4EBP2, EIF4G3, EIF4H, EIF5, EIF5B, EIPR1, ELAVL1, ELF1, ELMO1, ELMO2, ELOA, ELOB, ELOC, ELOVL1, EMC1, EMC8, EMP1, ENAH, ENC1, ENDOD1, ENO2, ENPP2, ENTPD6, ENTR1, ENY2, EP300, EPAS1, EPB41L2, EPCIP, EPHA4, EPM2AIP1, EPS15, EPS8, ERBIN, ERCC8, ERGIC2, ERLIN2, ERP29, ESF1, ETF1, ETFRF1, ETV5, EVI2A, EXOC1, EXT2, EXTL2, EZH2, F13A1, F2R, F3, F8, F8A1, FADD, FADS1, FADS2, FAM107A, FAM111A, FAM120A, FAM131A, FAM222B, FAM32A, FAM53C, FAM89B, FAM8A1, FARP1, FBXL12, FBXL5, FBXL7, FBXO21, FBXO28, FBXO3, FBXO34, FBXO9, FBXW11, FBXW2, FCGR2A, FCGRT, FCHSD2, FDFT1, FDX1, FEM1C, FEN1, FEZ2, FHL1, FILIP1L, FIP1L1, FJX1, FKBP1A, FLNC, FLOT1, FMR1, FN1, FN3KRP, FNBP1, FNBP1L, FNBP4, FNDC3A, FNDC3B, FNDC4, FOS, FOXG1, FOXO1, FRYL, FSCN1, FSTL1, FTO, FUBP3, FUCA1, FUS, FUT8, FXR1, FZD3, FZD7, G3BP1, G3BP2, GAB2, GABBR1, GADD45A, GAL3ST4, GALNS, GALNT1, GALNT7, GANAB, GAP43, GAPVD1, GARRE1, GATAD1, GATAD2A, GATM, GBE1, GBP1, GBP2, GCA, GCC2, GCLC, GCLM, GCSH, GDI1, GDI2, GEM, GET1, GFAP, GFPT2, GGA1, GGNBP2, GGPS1, GHITM, GID8, GIMAP4, GINS1, GIPC1, GLB1, GLDC, GLG1, GLIPR1, GLRX, GLRX5, GLUD1, GMFB, GNA12, GNAI2, GNAI3, GNB1, GNG12, GNG4, GNPDA1, GNS, GOLGA4, GOLGA8A, GOLGB1, GOLM1, GOLPH3, GOLPH3L, GOLT1B, GORASP1, GORASP2, GOSR1, GOT1, GOT2, GPATCH8, GPBP1L1, GPD1L, GPI, GPKOW, GPNMB, GPR137B, GPR19, GPR37, GPRASP1, GPRC5B, GPSM2, GPX3, GPX7, GRAMD2B, GRB10, GRB2, GRIA2, GRPEL1, GRSF1, GSDME, GSK3B, GSPT1, GSPT2, GSTA4, GSTM3, GTF2A2, GTF2B, GTF2E1, GTF2E2, GTF2H1, GTF2H5, GTF2I, GTF3C1, GTF3C2, GYG1, GYS1, H1-0, H2AZ2, H2BC21, HABP4, HACD2, HACD3, HADH, HADHA, HARS1, HARS2, HCCS, HCLS1, HDAC1, HDAC2, HDAC9, HDDC2, HDGF, HDGFL3, HDHD5, HDLBP, HEATR1, HEBP1, HECA, HECTD3, HEG1, HELZ, HERC2, HEXA, HGSNAT, HK1, HLA-DPB1, HLA-DQB1, HLTF, HMBOX1, HMGB2, HMGB3, HMGCL, HMGCR, HMGN4, HMOX1, HNRNPA0, HNRNPC, HNRNPDL, HOMER1, HPRT1, HPS5, HRH1, HS1BP3, HS2ST1, HSD17B11, HSDL2, HSPA2, HSPA9, HSPB8, HSPBAP1, HSPH1, HYOU1, IBTK, ICE1, ICE2, ICMT, ID1, ID2, ID4, IDH1, IDH3A, IER2, IER3, IER5, IFI44L, IFIT5, IFNGR2, IFRD1, IFT57, IFT81, IFT88, IGF2BP2, IGF2R, IGFBP3, IGFBP4, IGFBP5, IGSF3, IL10RB, IL13RA1, ILF3, IMMT, IMP3, IMPA1, ING3, INHBB, INPP5A, INPP5F, INSIG1, INSIG2, INSM1, IPO9, IQGAP1, IRAK1, IRF9, IRS2, ISCA1, ISOC1, ITFG1, ITGA5, ITGA6, ITGB1BP1, ITM2A, ITM2C, ITPKB, ITPRID2, IVNS1ABP, JADE1, JAG1, JAK1, JAM3, JMJD1C, JOSD1, JPT1, JTB, JUN, JUNB, JUND, KANSL2, KBTBD11, KBTBD2, KCMF1, KCNJ16, KCNJ2, KCTD12, KCTD3, KCTD5, KDELR1, KDELR2, KEAP1, KHDC4, KHDRBS3, KHSRP, KIAA0232, KIDINS220, KIF13B, KIF1A, KIF1B, KIF2A, KIF3B, KIF5B, KIF5C, KIFBP, KLC1, KLF10, KLF2, KLF6, KLHDC3, KLHL2, KLHL21, KLHL23, KLHL9, KMT5B, KPNA1, KPNA2, KPNA3, KPNB1, KRAS, KRCC1, KRR1, KRT10, KYAT3, LAGE3, LAMC1, LAMP1, LAMP2, LANCL1, LANCL2, LAPTM5, LARP1, LARS1, LASP1, LBR, LDOC1, LEMD3, LEPROT, LEPROTL1, LETMD1, LHFPL2, LHFPL6, LIMA1, LIMCH1, LIMS1, LITAF, LMAN2L, LMO2, LMO3, LMO4, LPL, LRIG1, LRP1, LRP10, LRP4, LRPAP1, LRPPRC, LRRC17, LRRC40, LRRC59, LRRC8D, LRRFIP1, LRRN3, LRRTM2, LSAMP, LSG1, LSM1, LSM12, LSM14A, LSM5, LTBP1, LUC7L, LUC7L2, LYN, LYPLA1, LYRM1, LYRM2, LYRM4, LYZ, LZTFL1, M6PR, MACF1, MACIR, MACROH2A1, MAD2L1, MAEA, MAFB, MAFF, MAGEF1, MAGI2, MAML1, MAN1C1, MAN2A1, MAN2B2, MANSC1, MAP1LC3B, MAP2, MAP2K1, MAP3K15, MAP3K4, MAP4, MAP4K3, MAP4K4, MAP7D1, MAPK1, MAPK10, MAPK6, MAPRE1, MAPT, MARCHF2, MARCHF3, MARCHF6, MARCHF7, MARCKS, MARF1, MARK3, MARK4, MAT2A, MAT2B, MATN2, MBD1, MBD3, MBD4, MBNL1, MBP, MCAM, MCFD2, MCL1, MCM3, MCM6, MCTS1, MCUR1, ME2, MEA1, MED1, MED13, MED17, MED21, MED23, MED27, MED28, MED4, MEGF9, MEIS1, MEIS2, MEMO1, MEN1, MEPCE, METAP1, METAP2, MEX3C, MFHAS1, MFN2, MFSD1, MGAT1, MGLL, MGP, MGRN1, MID1, MID1IP1, MIEF1, MINPP1, MIS12, MKNK1, MKNK2, MKRN1, MKRN2, MLC1, MMD, MMP2, MMUT, MNT, MOAP1, MOB4, MOCS2, MORC3, MOSPD1, MOXD1, MPC1, MPC2, MPDU1, MPDZ, MPHOSPH6, MPP1, MRC2, MREG, MRFAP1L1, MRM2, MRPL11, MRPL15, MRPL17, MRPL19, MRPL22, MRPL24, MRPL28, MRPL34, MRPL35, MRPL42, MRPL49, MRPL57, MRPL9, MRPS10, MRPS11, MRPS14, MRPS16, MRPS18A, MRPS18B, MRPS2, MRPS27, MRPS35, MRPS7, MRTFB, MRTO4, MS4A4A, MS4A6A, MSMO1, MSN, MSRA, MSRB1, MSRB2, MSX1, MTCH2, MTCP1, MTDH, MTERF1, MTHFD2, MTMR1, MTMR2, MTMR4, MTMR6, MTMR9, MTREX, MTUS1, MX1, MXI1, MXRA5, MXRA8, MYC, MYCBP2, MYD88, MYDGF, MYH10, MYLK, MYO10, MYO1B, MYO6, NAP1L1, NAP1L3, NAP1L4, NAPA, NASP, NAT10, NAV2, NBN, NBR1, NCALD, NCAN, NCBP2, NCK2, NCOA1, NCOA6, NCOR1, NDE1, NDEL1, NDN, NDP, NDRG1, NDRG2, NDRG3, NDRG4, NDUFA10, NDUFA5, NDUFA9, NDUFC2, NECAP1, NECAP2, NEDD8, NEDD9, NEK4, NELL2, NETO2, NEU1, NFASC, NFE2L1, NFIB, NFIC, NFIL3, NGDN, NGLY1, NIBAN1, NID1, NINJ1, NIPSNAP1, NIPSNAP2, NISCH, NKAPD1, NKRF, NKTR, NKX2-2, NLGN1, NLGN4X, NME3, NME4, NME7, NOC3L, NOL8, NONO, NOTCH1, NOTCH2, NOVA1, NPC1, NPEPPS, NPLOC4, NPTN, NPTX2, NR2E1, NR2F2, NR3C1, NRAS, NRCAM, NREP, NRIP1, NRN1, NSF, NSFL1C, NSMAF, NSUN5, NT5C2, NT5E, NTRK2, NUAK1, NUCB1, NUDT11, NUDT3, NUDT4, NUP133, NUP153, NUP42, NUP43, NUP54, NUPR1, NUSAP1, NXN, NXT2, OAZ2, ODR4, OGA, OGDH, OGFOD1, OLFML3, OMG, OPA1, OPTN, ORMDL2, OS9, OSBP, OSBPL11, OSBPL1A, OSBPL8, OSBPL9, OSER1, OSTM1, OTUB1, OXCT1, OXR1, OXSR1, P4HA1, P4HB, PA2G4, PABPN1, PACSIN2, PADI2, PAF1, PAFAH1B1, PAICS, PAIP1, PAK2, PALLD, PANK2, PAPOLA, PAQR3, PAQR4, PARN, PARP1, PARVA, PAX6, PBK, PBRM1, PBX3, PCDH17, PCDH9, PCLAF, PCM1, PCMT1, PCNP, PCYOX1, PCYOX1L, PDCD10, PDCD6, PDCD6IP, PDE4B, PDE6D, PDE8A, PDE8B, PDGFA, PDGFC, PDGFRA, PDHA1, PDHX, PDIA6, PDPN, PDXDC1, PDXK, PDZD2, PEF1, PEG10, PELI1, PELO, PEMT, PEPD, PER1, PEX11B, PEX12, PEX19, PEX3, PFDN1, PFKFB3, PFKM, PFKP, PGK1, PGRMC1, PGRMC2, PHB1, PHC1, PHC2, PHF1, PHF11, PHF2, PHF20, PHF21A, PHIP, PHKB, PHLDA1, PID1, PIGK, PIK3R1, PIN4, PINK1, PIP5K1C, PIPOX, PITPNA, PITPNB, PITPNC1, PJA1, PJA2, PKD2, PKIA, PKN2, PLAT, PLEKHA5, PLEKHB1, PLEKHB2, PLEKHF2, PLLP, PLOD1, PLOD2, PLP1, PLPBP, PLPP1, PLPP3, PLPPR4, PLS3, PLSCR1, PLSCR3, PLSCR4, PMM1, PMPCB, PNMA1, PNMA2, PNN, PNO1, PNPO, PNRC1, PNRC2, PODXL, POGK, POGZ, POLA1, POLD3, POLDIP2, POLE3, POLI, POLR2E, POLR2F, POLR2H, POLR2J, POLR2K, POLR3B, POLR3K, POMGNT1, POP4, POSTN, POT1, POU3F2, PPA2, PPCS, PPIC, PPID, PPIF, PPM1D, PPM1G, PPME1, PPP1CB, PPP1R10, PPP1R11, PPP1R12A, PPP1R3C, PPP2CA, PPP2CB, PPP2R1A, PPP2R2A, PPP2R5C, PPP2R5E, PPP3CA, PPP3CB, PPP4R1, PPP6C, PRAF2, PRC1, PRDX3, PREB, PRELID3B, PREPL, PRKACB, PRKAG1, PRKAR1A, PRKAR2B, PRKD1, PRKDC, PRKRA, PRKRIP1, PRMT3, PRNP, PROM1, PROS1, PRPF19, PRPF4, PRPF40A, PRPS1, PRPS2, PRPSAP1, PRPSAP2, PRR13, PRRC1, PRSS23, PRUNE2, PSAT1, PSD3, PSEN1, PSIP1, PSMA5, PSMD10, PSMD13, PSMD3, PSMD5, PSMD7, PSMD8, PSMD9, PSME3, PSMF1, PSRC1, PTBP1, PTCD3, PTDSS1, PTK2, PTP4A1, PTPA, PTPN11, PTPN13, PTPN4, PTPRE, PTPRF, PTPRK, PTPRM, PTX3, PUM1, PUM2, PUS7, PXDC1, PXDN, PYGB, PYROXD1, QDPR, QKI, R3HDM2, R3HDM4, RAB11A, RAB14, RAB1A, RAB1B, RAB20, RAB21, RAB22A, RAB2A, RAB3GAP1, RAB3GAP2, RAB40B, RAB4A, RAB5A, RAB5B, RAB5C, RAB7A, RAB8A, RAB9A, RABGAP1, RABGEF1, RACGAP1, RAD1, RAD21, RAD23B, RAE1, RAF1, RAI14, RALA, RALB, RALBP1, RALGDS, RALY, RAMP1, RANBP2, RANBP6, RANBP9, RAP1A, RAP1GDS1, RAP2A, RAP2B, RAP2C, RASA1, RASSF2, RB1CC1, RBBP4, RBBP6, RBBP8, RBL2, RBM12, RBM15B, RBM22, RBM23, RBM25, RBM26, RBM3, RBM34, RBM5, RBM7, RBM8A, RBMS1, RBX1, RCAN1, RCAN2, RCBTB1, RCBTB2, RCHY1, RCN1, RCN2, RDH11, RDX, REEP1, REEP5, REPIN1, RER1, RETREG2, RETREG3, RETSAT, REV1, REV3L, RFC2, RFK, RFTN1, RFX5, RGL1, RGL2, RGPD5, RGS1, RGS19, RGS2, RGS5, RHEB, RHOBTB3, RHOC, RHOG, RHOQ, RHOT1, RIC8A, RIDA, RIN2, RIOK3, RIOX2, RIT1, RLF, RLIG1, RMDN1, RMI1, RNASEH1, RND3, RNF10, RNF103, RNF11, RNF111, RNF13, RNF138, RNF139, RNF14, RNF24, RNF34, RNF38, RNF4, RNF40, RNF44, RNF7, RNH1, RNPS1, RO60, ROBO1, ROCK1, RPA1, RPA2, RPL28, RPN1, RPP30, RPS27L, RPS6KA2, RPS6KC1, RRAGA, RRAGD, RRM2, RRS1, RSAD1, RSBN1, RSL1D1, RSRC1, RSRC2, RSU1, RTCA, RTCB, RTN1, RUBCN, RUFY1, RUFY3, RUSC1, RWDD2B, RYBP, S100PBP, SACM1L, SACS, SAE1, SALL1, SALL2, SAP130, SAP18, SAP30BP, SAR1A, SAR1B, SART1, SART3, SASH1, SATB1, SATB2, SCAMP1, SCARB2, SCCPDH, SCD, SCG3, SCG5, SCIN, SCN3A, SCNM1, SCP2, SCRN1, SDC2, SDC3, SDC4, SDF2, SDHC, SDHD, SEC14L1, SEC16A, SEC22B, SEC23A, SEC23B, SEC24A, SEC24B, SEC24C, SEC61A1, SEC63, SEH1L, SELENOT, SEMA5A, SEPHS1, SEPHS2, SEPTIN10, SEPTIN11, SEPTIN8, SEPTIN9, SERBP1, SERINC3, SERP1, SERPINA1, SERPINE1, SERPINH1, SERTAD2, SESN1, SETD1B, SETD3, SETD5, SETX, SF1, SF3A1, SF3A3, SF3B1, SFPQ, SFXN1, SGCB, SGSM2, SGTA, SH2B3, SH3BGR, SH3BGRL, SH3BP4, SH3BP5, SH3GL1, SH3GLB1, SH3YL1, SHC1, SHMT2, SHOC2, SHQ1, SHROOM2, SHTN1, SIAH1, SIDT2, SINHCAF, SIRT2, SLA, SLBP, SLC11A2, SLC12A7, SLC16A1, SLC1A2, SLC1A4, SLC20A1, SLC22A17, SLC24A3, SLC25A12, SLC25A13, SLC25A32, SLC25A36, SLC25A38, SLC25A4, SLC25A44, SLC25A46, SLC26A2, SLC2A1, SLC2A10, SLC30A9, SLC31A1, SLC31A2, SLC35A5, SLC35D2, SLC35E3, SLC38A1, SLC39A1, SLC39A14, SLC39A6, SLC41A3, SLC4A4, SLC6A1, SLC7A5, SLC9A6, SLTM, SMAD1, SMAD2, SMAD4, SMARCA4, SMARCA5, SMARCC2, SMARCE1, SMC4, SMC5, SMC6, SMIM7, SMNDC1, SMPD4, SMS, SMURF2, SMYD2, SNAP25, SNAP29, SNCAIP, SNN, SNRK, SNRPB2, SNRPD1, SNRPD3, SNRPE, SNU13, SNW1, SNX10, SNX11, SNX19, SNX2, SNX27, SNX4, SNX5, SNX6, SNX7, SOBP, SOCS2, SOD2, SON, SORD, SORL1, SOX11, SOX2, SOX4, SOX9, SP3, SPAG9, SPART, SPECC1L, SPEN, SPG11, SPG21, SPG7, SPIN1, SPOCK1, SPOP, SPRY1, SPRY2, SPRY4, SPTLC1, SPTSSA, SQSTM1, SRP19, SRP72, SRPK2, SRPRA, SRPRB, SRPX, SRR, SS18L1, SS18L2, SSBP2, SSPN, SSR1, SSR3, SSRP1, ST13, STAG1, STAG2, STAM, STAMBP, STAT1, STAT3, STAU1, STEAP3, STK17A, STK24, STK25, STK38L, STK39, STMN1, STOM, STON1, STX12, STX18, STX4, STXBP1, STXBP3, SUCLG2, SUCO, SUMO1, SUMO3, SUMO4, SUPT16H, SUPT4H1, SUPT7L, SUSD6, SUZ12, SV2A, SWAP70, SYF2, SYNCRIP, SYNE2, SYNGR2, SYNJ2BP, SYPL1, SYT11, TAF11, TAF15, TAF2, TAF7, TAGLN, TAGLN2, TANK, TAOK3, TAP1, TAPBP, TARDBP, TASOR, TASOR2, TATDN2, TAX1BP1, TBC1D15, TBC1D9B, TBCC, TBK1, TBL2, TBPL1, TCAF1, TCERG1, TCF4, TCFL5, TCIM, TCTA, TCTN3, TDG, TENM4, TENT5A, TERF1, TERF2, TEX2, TEX261, TFB2M, TFE3, TFG, TFRC, TGFB1I1, TGFBI, TGIF1, TGOLN2, THAP11, THAP12, THBS2, THOC2, THTPA, THUMPD1, THY1, TIA1, TIGAR, TIMCC, TIMM10, TIMM13, TIMM17A, TIMM23, TIMP2, TIMP3, TIPARP, TIPRL, TJP1, TJP2, TLCD3A, TM4SF1, TM9SF3, TMBIM1, TMBIM4, TMCO1, TMED2, TMED3, TMED5, TMED7, TMED9, TMEM100, TMEM106B, TMEM109, TMEM123, TMEM127, TMEM131, TMEM135, TMEM14A, TMEM165, TMEM168, TMEM176A, TMEM184B, TMEM230, TMEM248, TMEM255A, TMEM33, TMEM41B, TMEM43, TMEM47, TMEM50A, TMEM50B, TMEM70, TMEM87A, TMEM97, TMEM9B, TMOD1, TMT1A, TNFAIP6, TNFRSF1A, TNFRSF21, TNIK, TNIP1, TNIP2, TNKS2, TNPO1, TNPO3, TNS3, TOB1, TOB2, TOMM20, TOMM70, TOP1, TOP2A, TOPBP1, TOPORS, TOR1A, TOR1AIP1, TOR1B, TP53BP2, TPCN1, TPD52, TPD52L2, TPGS2, TPM4, TPP1, TPP2, TPR, TPST1, TPST2, TPX2, TRAK2, TRAM1, TRAPPC4, TRIAP1, TRIB1, TRIB2, TRIM13, TRIM2, TRIM22, TRIM24, TRIM27, TRIM33, TRIM37, TRIM44, TRIM8, TRIM9, TRIOBP, TRPS1, TSC1, TSC22D3, TSEN34, TSFM, TSLIG3A, TSN, TSNAX, TSPAN12, TSPAN13, TSPAN14, TSPAN31, TSPAN6, TSPAN7, TSPYL1, TSPYL4, TSR2, TTC13, TTC19, TTC3, TTC4, TUBB2B, TUBB6, TUFM, TULP3, TUT7, TWF1, TXLNA, TXN2, TXNDC15, TXNDC5, TXNIP, TXNL4A, TXNRD1, UAP1, UBAC1, UBAP1, UBAP2, UBE2A, UBE2B, UBE2D2, UBE2D3, UBE2E3, UBE2G1, UBE2H, UBE2L3, UBE2L6, UBE2N, UBE2Q1, UBE2V2, UBE2W, UBE2Z, UBE3A, UBE3C, UBE4A, UBL3, UBN1, UBP1, UBR4, UBR5, UFD1, UFL1, UFM1, UGDH, UNC119B, UNC13B, UNG, UPF3A, UPF3B, UQCC1, UQCRB, URI1, URM1, USF2, USO1, USP10, USP13, USP14, USP16, USP22, USP25, USP3, USP33, USP34, USP4, USP47, USP7, USP8, USP9X, UTP11, UTP14C, UXS1, VAMP3, VAPA, VAPB, VAT1, VCAM1, VCAN, VCP, VDAC1, VDAC3, VEGFA, VEZF1, VGLL4, VPS13C, VPS26A, VPS37B, VPS37C, VPS45, VPS4A, VPS4B, VPS52, WAC, WARS1, WASF1, WASF3, WASHC4, WASHC5, WBP11, WBP1L, WBP2, WDR1, WDR19, WDR26, WDR3, WDR41, WDR45B, WDR47, WDR7, WDR73, WDR82, WEE1, WFS1, WIPF2, WIPI1, WIPI2, WNK1, WNT5A, WSB1, WSB2, WSCD1, WTAP, WWC3, XBP1, XKR8, XPC, XPO1, XPO6, XPOT, XRCC5, YARS1, YBX3, YEATS2, YES1, YIPF5, YIPF6, YKT6, YLPM1, YME1L1, YPEL5, YRDC, YTHDC1, YTHDF1, YTHDF2, YTHDF3, YWHAE, YWHAH, YY1, ZBTB11, ZBTB20, ZBTB35, ZBTB38, ZBTB5, ZC3H11A, ZC3H14, ZC3H7A, ZC3HAV1, ZCCHC10, ZCCHC8, ZDHHC14, ZDHHC6, ZDHHC7, ZEB1, ZFAND3, ZFAND5, ZFP36, ZFP36L1, ZFR, ZFYVE16, ZFYVE21, ZHX2, ZIC1, ZKSCAN1, ZMAT3, ZMIZ1, ZMPSTE24, ZMYM3, ZMYM4, ZMYND11, ZMYND8, ZNF106, ZNF12, ZNF140, ZNF146, ZNF148, ZNF189, ZNF195, ZNF207, ZNF22, ZNF226, ZNF26, ZNF263, ZNF266, ZNF274, ZNF292, ZNF302, ZNF331, ZNF395, ZNF410, ZNF43, ZNF532, ZNF544, ZNF562, ZNF580, ZNF587, ZNF606, ZNF611, ZNF665, ZNF706, ZNF83, ZNF91, ZSCAN18, ZWINT, ZZZ3
